Paper: PMC5021476
Gene lists read by software from the paper's tables and supplementary files (Rummagene). Names were converted to human gene symbols, whatever the organism studied; row order is not kept.

Column: IJE2016-1427042.nxml--Gene_symbol
Caption: miRNA regulatory pairs: hsa-miR-146b-5p with PHKB and IRAK1; hsa-miR-874-3p with ITGB4 within cPTC samples (**Table 1**)  Selection of 10 top scoring putative miRNA regulations in PTC, fvPTC, and tcPTC. Selected Spearman correlations of mRNAs and miRNAs were calculated independently in cPTC (321 samples), fvPTC (99 samples), and tcPTC (35 samples) datasets. All shown correlations were predicted by two used prediction tools: miRanda and TargetScan as putative miRNA regulations. Top 10 from each type of thyroid cancer (cPTC, fvPTC, and tcPTC) were ranked by correlation coefficient value and 10 lowest correlations are shown for each dataset (cPTC, fvPTC, and tcPTC). In columns from left, “regulation name,” assigned name of correlation; “correlation r,” correlation coefficient value (Spearman); “Correlation FDR,” DR corrected p value of correlation; “mature miRNA,” mature miRNA name; “confirmed by TargetRank,” stating that if regulation is confirmed by TargetRank (rank and score in the parenthesis); “gene symbol,” HGNC symbol of gene in correlation; and “gene name,” HGNC official full namePHKBTMEM164LAD1BTBD11ITGB4ERBB3EHBP1L1IRAK1TNFSF11RAP2BDNTTFHOD3POU2F3LASP1METLIPHSHFLMNAQSOX1PRR15CD276PTK7CORO2AGNAI2TGFAKCNG3SDC3TBX10
Genes (28): DNTT, LIPH, SDC3, MET, EHBP1L1, ERBB3, ABTB3, KCNG3, FHOD3, GNAI2, PRR15, RAP2B, QSOX1, TBX10, LAD1, CORO2A, SHF, LMNA, TNFSF11, LASP1, IRAK1, POU2F3, TMEM164, ITGB4, CD276, PHKB, TGFA, PTK7
